Paper: PMC3077748
Gene lists read by software from the paper's tables and supplementary files (Rummagene). Names were converted to human gene symbols, whatever the organism studied; row order is not kept.

Column: 13311_2011_Article_38.nxml--Type
Caption: cord, focusing on their unique temporal and cellular profiles in the injured cord (Table **1**)  Summary of MMPs in Experimental ModelsMMP-1Increased transcriptsMMP-2MiceRatMMP-9MMP-12MMP-3MMP-7MMP-10MMP-11MMP-13MMP-14MMP-16MMP-17MMP-19MMP-20MMP-21MMP-23MMP-24MMP-15MMP-8MMP-25MMP-28
Genes (16): MMP3, MMP17, MMP10, MMP13, MMP14, MMP12, MMP16, MMP2, MMP15, MMP20, MMP23B, MMP7, MMP9, MMP24, MMP8, MMP28
